Gene lists read by software from the paper's tables and supplementary files (Rummagene). Names were converted to human gene symbols, whatever the organism studied; row order is not kept.

Genes (10): NCAM1, CD4, CD8A, CD44, CD69, CD38, CD19, CD14, CD27, SELL
Column: ar3835-S1.DOCX-0-target
Caption: of different surface antigens to discriminate B and T cell subsets (see Additional file **1**)  Additional file 1Table S1. The file contains detailed information about the monoclonal antibodies used for flow cytometric analysis  Click here for file

Paper: PMC4060361
